Paper: PMC7993731
Source: Rummagene, which extracts columns of genes from supplementary tables. Genes are given as human symbols even where the study used another organism, and not in the table's order.

Column: aging-13-202614-s002.docx-0-ABCC3
Caption: Figure 2 were constructed, illustrating overlap of 555 BDKRB2-positively-correlated genes and 20 BKDRB2-negatively-correlated genes (**Supplementary Table 1**)
Genes (553): TMEM61 C1R KDELR3 TLR8 CLCF1 FILIP1L BST1 CASP8 SLC30A7 RNASE2 CYTIP LSP1 ATP2A3 WARS1 STC1 MYADM SLC2A3 ALOX5 RBP1 ANG LATS2 CCR2 KMO HEXB BCL3 GPX8 CTHRC1 CD44 COL6A2 NCF1 ACTA2 CALHM2 LAMB1 VNN2 ALOX5AP SHISA5 SKAP1 SAA1 SERPINA5 SERPING1 OAF PTPN7 PDPN MYOF FN1 PLSCR1 ATF3 SAT1 FUCA1 MXRA5 CD2 FBP1 CLEC2B RGS16 MCAM VIM SNX20 ARPC2 ITGA5 LGALS3 MACC1 SERPINF1 P2RY6 CAST EVC2 SH2D4A PRPS2 LZTS1 FHL2 RBMS1 PLEKHA4 ELF4 PTGIR CTSB CASP5 TTC39A IGFBP2 AKAP12 LILRB3 CD80 KCNE3 MET SOCS3 CFI TM4SF1 SLC12A7 UPP1 SH3BGRL3 GBP5 CXCL6 EGFL6 FOSL2 OLFML3 C1S DUSP5 G0S2 TNFRSF11A STK40 NTAN1 GPR157 TEAD4 IQGAP1 CCL20 TMSB4X PODNL1 FAS SHC1 SH2D2A PTX3 CYB561 RDH10 C1RL ITPKC MARVELD1 FSTL1 PDLIM7 ACP3 S100A4 FCGR2A SLC9A1 FPR2 MSN CATSPER1 CTSZ CDCP1 SEC24D ESM1 IFITM2 TMSB10 TNFAIP8 STING1 SERPINH1 IL10 LOXL4 GBP1 IFNGR2 TCEA3 FES RHOH FAM20C SERPINA1 IL7R LTBR CD276 RELB CD3D PTGER2 GBP2 CD52 GADD45A SOD3 DENND2D IL1R1 SECTM1 TIMP1 GAL IL2RA PLXND1 IKBIP FLNA PRSS23 LUM ARID5A ELK3 C2 HAMP PCOLCE MPZL2 IMPA2 CFB TNFRSF12A COL8A1 CHRNA9 CTBS COL1A2 COL6A3 MMP11 MRC2 LYZ PDK3 ANXA2 RARRES1 CAV2 HLA-DOA LTF TNFAIP6 FPR1 P4HA2 SMAGP MMP9 CHI3L1 TPRG1 HMOX1 HGF PROCR NKG7 TNFRSF11B RAB38 EMILIN1 COL4A1 HFE JAK3 TMEM176B S100A6 CALU PDLIM1 CST6 BGN TBC1D1 BCL2A1 PLEK2 PLB1 PYGL NUAK2 LYN SERPINB1 RAB32 SIT1 EHD4 PPP1R15A PDLIM4 LOXL1 THBS1 SAA2 SERPINA3 F13A1 BMAL2 CASP1 TNFRSF14 S100A9 CD63 VASP APOL1 APOBEC3F CAPZA1 RARRES2 PLAUR CFH MAP2K3 GALNT5 VASN BATF RAB36 SPP1 CST7 OSTF1 COXFA4L3 P4HA3 OR51E1 NFKBIZ WWTR1 ARL4C SPATS2L LRRC32 FHL3 CLEC5A RBM47 COL1A1 CSTA IL6 MYL9 CHPF2 TGFB2 CNN1 ITGB3 RETN FUCA2 DIRAS3 SNAI1 SLC10A3 SERPINE1 BATF3 IL4R TLR1 CLDN23 YIPF1 TUBB6 LOXL2 APOBEC3G B3GNT5 CDR2 EHD2 VAMP5 FLNC FBLIM1 IFITM3 FBLN5 SYNPO ITGA4 LY96 SWAP70 GPR65 ADAM12 COL5A2 TES CCL7 FHOD1 PRELID2 ITGA3 AHNAK2 FTL ACTG2 REXO2 KYNU C5AR1 MYL12B MPZL3 ULBP2 COL3A1 OLFML2A SRPX2 SPAG4 DYNLT3 NEK6 EMILIN2 SLC25A24 LGALS1 ATF5 ARHGAP9 KDELR1 SPOCD1 PLIN2 LIF COL5A1 TRPV2 PRF1 F11R TPM4 FAM114A1 STEAP3 S100A8 PLK3 IL4I1 BDKRB2 MSR1 IBSP TDO2 ISG20 SUSD2 TMEM71 SPON2 MMP1 PRR16 ITGB1 TREM1 RFTN1 CA13 MMP7 HLA-DRB1 TSPAN2 EFNB2 CLIC1 CD70 NMI SH2B3 IL1RN PTPN22 MYBPH CASP4 S100A11 RAC2 BHLHE40 IGFBP6 CD247 SLC16A3 ARPC5 PLBD1 OCIAD2 LCP2 RAB27A PLAT OLFML2B RAB34 HS3ST3B1 SNX10 THBD MFAP2 CA9 RNF135 SPINT1 CD6 TAGLN2 SOD2 SEL1L3 RUNX1 GLRX FKBP9 PLP2 GMFG LOX BACE2 AP1S3 CTSC FOSL1 CD8A CD40 GNG12 PPM1M MGP OSMR DOK3 MYL4 CD96 ITK PLAU CCR5 PLOD1 GDF15 EFEMP2 DUSP23 RNASE3 BCAT1 LAMC1 HTRA3 RASSF5 IL2RB CD274 ENG EMP3 TOM1L1 IRF1 GZMA SERTAD1 RCAN1 TNFSF14 SIGLEC9 CCL2 GCLM SLC11A1 CHI3L2 CIITA F3 TFPI2 MAN1C1 DYRK3 WIPI1 APOBEC3C MMP14 DOK2 HSPA6 FCER1G CD163 PPCS COL4A2 PTGER4 ASPN ADM EMB CD58 ICAM1 CASP7 PDIA5 ANXA1 ADAMTS1 CD93 PLA2G2A GPRC5A GPR84 MYO1G CCL5 CAV1 NPC2 RIN1 SIRPG ISLR IFI30 LTBP2 RNF19B LGALS8 UGCG ASS1 CXCL10 COL15A1 FCGR3A PECAM1 KCNN4 GAPT OSBPL10 TYMP CP ARHGAP18 APCDD1L ACTN1 DEDD2 TMT1B GNA15 ZDHHC12 AOX1 MMP19 NNMT GCNT1 LDHA NRP1 DPYD PHLDA2 TMEM70 BIRC3 TNFRSF1A KIAA0040 TGFBI ARPC1B CD14 SPHK1 TEAD3 VAV3 DES MYO5B SEMA3F FABP5 CARD16 MALL TNFAIP3 SDC1 KLHDC7B AQP9 PLOD2 FCGR2B AHR KCNJ15 FMOD HLA-DMA C1orf54 CD248 MXRA7 VAMP8 BDKRB1 EMP1 FBLN7 IL15 SLC43A3 MYL12A AMIGO2 SLN AP2S1 S100A10 RRAS SERPINB8 CELSR1 HSPG2 POSTN IER5L CAPG HRH1 TAGLN FNDC3B FAM20A GLIPR1 C6orf141 VDR ARHGDIB HK3 NAMPT TIFA

Column: aging-13-202614-s002.docx-1-ATOH8
Caption: Figure 2 were constructed, illustrating overlap of 555 BDKRB2-positively-correlated genes and 20 BKDRB2-negatively-correlated genes (**Supplementary Table 1**)
Genes (19): DSCAML1 THRA HES6 DLL1 IGFN1 SOX8 ZDHHC22 RASL10A SMOC1 HIP1R DLL3 SHD RFTN2 CDH20 NDRG2 KLF15 NEU4 PHYHIPL NOG

Column: aging-13-202614-s003.docx-1-ABCC3
Caption: datasets, the Venn diagram (Supplementary Figure 3) exhibited an overlap of 257 BDKRB2-positively-correlated genes (**Supplementary Table 2**)
Genes (255): SRPX2 PLAU HRH1 SBNO2 MARCO BDKRB2 ITGB3 PTX3 MAPK13 LMNA FAM114A1 SERPINB8 PLXND1 RELB CYP1B1 CCR5 BIRC3 ESM1 COL6A3 SPOCD1 TGFBI DPYD C1RL SLC6A6 C1R KCNN4 PLP2 SPON2 BCL3 VDR PLVAP TIMP1 MMP7 CTSC IL6 S100A11 NOD2 FHOD1 FCGR2A SH2B3 AQP9 IL4R SOCS3 F13A1 COL8A1 FAM20A BGN LIF HK3 PHLDA2 MXRA5 VENTX SPAG4 MVP CCL20 FOSL2 LTBP2 ARPC1B ARHGDIB NDRG1 THBD ITGA5 IL21R S100A8 GPRC5A IL1R1 PDK3 CDCP1 POLD4 CD93 VASN PLEK2 SVIL CTSB VCL NRP1 VASP IL2RA PRF1 TREM1 RARRES1 BHLHE40 PDLIM7 CD14 THBS1 TAGLN CCL2 ADAP2 PTGIR LY96 MALL TES ADAM12 METRNL ACTA2 ANXA2 RNASE2 IBSP OSTF1 ITGA1 FBLIM1 UPP1 MYO1G CTSZ ACTN1 EHD4 FAM20C HMOX1 PLB1 CHI3L1 IKBIP PRSS23 OSMR GCNT1 SNX9 SLC16A3 SLC39A8 CD44 TACSTD2 BCL2A1 CXCL6 NFKBIZ PLAUR SERPINB1 RDH10 SERPINE1 EGFL6 CD55 RUNX2 FN1 WWTR1 RNASE3 ANGPTL4 SGMS2 FERMT3 CYTH4 CLCF1 RAB27A MAP3K8 SIGLEC9 TNFAIP8 CXCL3 MMP19 COL3A1 RAC2 OR51E1 LOXL1 P4HA2 DOK3 LAMB1 TNFSF14 NAMPT LOXL2 FCGR2B P4HA3 MYL9 CD248 COL5A1 COL4A1 BATF C5AR1 STING1 ADAM8 ALOX5 PTPN7 TNFRSF1A CEBPB SNX20 IL11 PPP1R3B LILRB3 STAB1 TDO2 B4GALT1 COL6A2 IGFBP4 COL1A1 ICAM1 LAIR1 MMP1 BACE2 C1S COL18A1 RAB38 IL2RB AHNAK2 GLIPR1 MYL12A ZC3H12A TRPV2 TPM4 S100A9 HSPA6 TNFAIP2 SLC25A19 PLK3 LRRC25 CCR1 ANO1 CD40 RUNX1 COL15A1 EMB CNN1 ITGB1 BDKRB1 SOD2 MYOF HAMP COL13A1 SLC2A3 MPZL3 CHRDL2 FOSL1 MPZL2 OLFML2B ELF4 MMP11 OAF LOX TPM2 ANPEP IL1B FNDC3B LILRB2 KCNK6 P2RY6 ATP13A3 CCL7 ACTG2 ADAMTS14 DSE PODNL1 GPR84 FCER1G SPHK1 DCBLD2 JAK3 SERPINA1 TNFAIP3 LRRC32 RBM47 ITGA3 KYNU SHC1 SAT1 CD163 KCNE3 PDIA5 CLDN23 ADAMTS1 GALNT5 IER3 MYADM GNA15

Column: aging-13-202614-s005.docx-0-GeneID
Caption: relationship between BDKRB2 and EMT, we downloaded seven gene sets from the GSEA website (**Supplementary Table 4**)
Genes (659): GPC4 NFKB1 NDST1 NLK NR3C1 IFNGR2 MAPT SLC6A6 SRPX PKLR FGF2 DDIT3 CAB39 PFKP ETS1 INHA MAP3K13 TIAM1 HAS1 CACNG6 EGF DUSP2 FGFR4 CACNA1G NAGK KLHL24 TES RRAGD PGAM2 LAMTOR3 ELK1 SLC25A1 LCK CCND1 BHLHE40 CACNG1 PSEN2 B3GALT6 CHUK FGF20 NCSTN MAPK8IP1 CDKN1A MAP2K3 IKBKG PLA2G3 BTG1 RBPJ PTCH1 EFNA3 RAF1 WNT6 ADORA2B PRKX GALK1 PGK1 PDK1 JMJD6 STC2 LARGE1 KAT2A PCK1 RIPK1 TNFAIP3 MT2A PLCG1 MAP3K1 SLC2A1 HACL2 ACTR2 STAT2 CDK5R1 GPI RASGRP1 TGFBR2 CHP2 MYD88 DUSP1 AKT1S1 PFN1 RRAS2 L1CAM HSPB1 CACNA1F BCAR3 RASGRF1 SFN FGF17 PLA2G2F DUSP4 MAPKAPK3 SMAD6 MAP3K3 FOSL2 WNT5B PAM FGF3 CASP6 DDIT4 BDNF GNGT1 SQSTM1 CACNA1E TSC2 SLC20A1 SKP1 CACNA1S STC1 MAPK10 KDM3A HDAC1 PFKFB3 GRB2 FGF8 PLAUR KLF10 WNT1 DUSP16 MAP3K6 CAB39L TPST2 RPS6KA5 MAPK14 FGF12 NR4A1 TNF FBXW11 PIM1 HDAC11 CELSR1 CALR PLA2G2D FGF16 PTPN7 NTF4 MAP3K4 JAG1 FGFR2 PPM1B PYGM CASP3 PRDX5 GAA COL5A1 BRS3 PLCB1 CACNG4 DUSP6 TGM2 HRAS AKT1 AKT2 BRAF THY1 NRP2 CXCR4 CACNA2D3 CACNA2D4 IGFBP3 TGIF1 RASA2 NDRG1 GADD45G CACNA1I FGF21 PLA2G4E ANKZF1 PHKG1 CAVIN1 PLA2G4A PLA2G4B TGFB2 TLE1 ARRB1 PGM1 MOS TP53 ID1 PRKAG1 JAG2 DTNA CD14 SMURF1 HSPA6 SMAD1 DTX1 CAMK4 PGF THBS1 EXT1 APC ALDOC FURIN MECOM MAPKAPK5 ENG SELENBP1 FZD5 DKK1 GNA12 CLTC WNT5A CACNA2D2 HIPK2 FOXO3 RPS6KA4 ID2 PDK3 PPP3CC PRKACA RAPGEF2 IDS DTX2 MAP2K7 CTNNB1 FGF19 ERRFI1 CSRP2 STBD1 PPFIA4 TGFB3 ARPC3 FZD7 UBE2D3 PPM1A FOS TRIM33 ENO1 HMOX1 ATF3 XPNPEP1 RALB AKAP12 LEF1 MAPK13 CCN2 SPTBN1 ACTR3 PLA2G2E UGP2 MAX MAPK11 SIAH2 PLA2G6 FLNB PIN1 CDK6 RPS6KA6 NCAN PPP1CA AP2M1 YWHAB IL2RG MAP3K12 ECSIT RAC1 VAV3 PAK1 PPP2R1B ARHGDIA NOG CACNG7 PSENEN MRAS CDH1 ARRB2 TGFB1 PPP3R2 HSPA2 PPP3CB GBE1 HSP90B1 CAV1 CHST2 NOD1 ST3GAL6 LFNG GAPDHS LDB1 ACKR3 PLIN2 RAP1B ATP7A BCL2 PPP1R15A MAP4K2 MAP2K4 ANGPTL4 GLRX CACNA1H FGF6 NOTCH4 MAPK7 NTF3 EIF4E SKI STMN1 PRKCG CHP1 PPP3CA RRAS RPS6KA1 CHST3 NTRK2 CUL1 GCK TPD52 RPTOR NEDD4L NFATC4 TJP1 NFATC2 TAB1 IGFBP1 CACNB1 SOS2 NF1 OPHN1 CP FGF14 KLF7 VHL TRAF6 DUSP9 FGF1 ARF1 NFKB2 NRAS ACACA FGF18 PRKAR2A ISG20 GPC3 PML HEY2 RASA1 MKNK2 JUN DUSP3 NRP1 ETS2 DUSP10 PPP5C CCNG2 BNIP3L CDKN1B HOXB9 WWTR1 ADGRG1 PPP3R1 NRCAM DUSP14 AK4 FGF7 P4HA2 ALDOA CRKL TGFBR1 SKIL GNG12 RAB31 NCK1 SMAD2 RELA PDGFRB GPC1 AXIN1 LDHC ADM MAP3K2 RASGRP3 RORA CDKN1C FNTA MAPK1 GAPDH CCN1 RIT1 AXIN2 DTX4 FBP1 CDK9 KLF6 FGF4 SMAD7 CITED2 MAP3K5 AMPD3 MAP2K1 ALDOB KRAS RTN1 PRKCB TPBG ELK4 EDN2 GADD45B MAP3K8 TGFBI HEY1 IL4 HS3ST1 GYS1 APH1A MAP2K2 MYC BMPR1A FLNA FGF11 ZFP36 HES1 NTRK1 IL1B CAVIN3 TNFRSF1A STK3 RAC2 FGF23 IL1A ZNF292 IL6 HSPA8 TCF7L2 MXI1 IKBKB ATF2 VEGFA GNAI1 HEYL LDHA CFL1 CACNG3 HEXA PLA2G2C DKK4 CACNA1D FGF5 PTPN5 EFNA1 PIKFYVE FAM162A ENO3 SERPINE1 SHH HDAC5 ATF4 CACNB3 SAP30 FKBP1A CNTFR CDK4 PKP1 MAPK3 B4GALNT2 UBE2N FGF22 SDC2 PMEPA1 ID3 MAPK8IP3 SDC3 ARID4B ITPR2 PDGFRA TAOK3 GSK3B UNC5C SKP2 ANXA2 SCARB1 NCOR2 LALBA PTEN JUND HSPA1B MAPK8IP2 PNRC1 PRKACB FZD1 DCN NOTCH1 RHOA BGN CACNA1B IL1R2 TRAF2 ACHE FGFR1 XIAP TKTL1 EGFR FGF13 SRF PRKAA2 PAK4 NKD1 MAP2K5 NKX6-1 GRK2 MAFF PRKACG SLC37A4 SMURF2 TMEM45A NDST2 NOCT CA12 CACNG5 CACNA1C KIF5A PLA2G12A CDC42 MAP4K1 STK4 HK2 MAP3K20 CACNB2 HSPA5 RELB HSPA1A MAP3K11 TRIB3 HDLBP PDGFB CDK2 MAPKAP1 DPYSL4 MAP2K6 SDC4 PRKCA CACNA2D1 NUMB DUSP5 MAP4K3 DAPP1 GCNT2 WSB1 RAP1A MAML1 NOTCH3 PPARGC1A PPP1R3C LTBP2 DPYSL2 CDK1 MIF PLA2G10 MAP3K7 PLA2G1B ADAM17 PAK2 CACNA1A NGF AKT3 ATF1 NOTCH2 ERO1A MEF2C DLL1 DUSP8 PDGFA PFKL PLA2G12B KDELR3 DVL2 CACNG2 BMP2 CSNK1E CCND2 BCAN MKNK1 VLDLR ENO2 MYH9 MAP3K14 JMJD7-PLA2G4B RASGRP4 GNA14 PLG IER3 AMOT CACNB4 RPS6KA3 TAB2 FAS PIK3R3 S100A4 PTPN11 PLA2G2A PITX2 MAP4K4 MAML2 CRK SCG2 NFIL3 DAXX CSNK2B PLAC8 RAC3 CACNG8 BMPR2 PTPRR LEFTY2 IRS2 PPARD MAPK9 PGM2 FLNC WNT2 JUNB F3 FASLG SOS1 SLIT1 DUSP7 HSPA1L SULT2B1 TBK1 SLC2A5 LXN THEM4 FGF9 GADD45A TAOK1 RPS6KA2 TAOK2 RASGRP2 FRAT1 FZD8 RBX1 TLE3 ADCY2 TIPARP HK1 MAPKAPK2 E2F1 TPI1 SLC2A3 MAPK8 P4HA1 SLA CCN5 CRMP1 PLA2G5 MT1E HDAC2 RASGRF2 NFKBIB ACVR1 IL1R1 SMAD3 MAPK12 TCF7 CDC25B FGFR3 LOX GLI1 FGF10 GRHPR
